Paper: PMC9682410 (part 1 of 3)
Gene lists read by software from the paper's tables and supplementary files (Rummagene). Names were converted to human gene symbols, whatever the organism studied; row order is not kept.

Column: Table_4.XLSX-Sheet1-TableS4_gene_significance_GS_and_module_membership_MM_values_in_three_modules
Caption: < 0.05 were used as the identification criteria in grey60, pink, and magenta modules (**Supplementary Table S4**)  Click here for additional data file
Genes (1070): CCNH, TEAD3, PLCXD1, MIER1, FASTKD4, GNPTAB, SF1, SLC52A2, RERE, PDGFD, TBX2, ARHGEF10L, RNF126, CUX1, CKAP2, SMAD7, PTMS, PPWD1, TMEM258, IQGAP2, TYSND1, DPM3, KIFAP3, SPHK1, VPS35, PON2, STEAP4, CPSF2, CNTN1, ZNF182, SEPTIN5, GNAI3, DNPH1, STAG1, OGA, PIM3, DUSP19, PDGFRB, HAUS3, PFN1, MAPK12, ANGPTL4, ZNF703, CEP170B, FMO5, DHX40, TONSL, SLC2A4RG, MAP3K11, MBOAT7, KTN1, EGR1, SH3RF3, ZNF181, TLE3, AP3M1, FANCL, SMIM15, ZFPL1, MARCKSL1, ITPKC, DYRK1B, NME2, RUFY3, HEXIM2, BAHCC1, PHC1, CARS1, CCDC12, TPCN2, OSBPL7, TSEN54, TRMT1L, AIG1, CIC, CACFD1, TSPAN4, BCL3, ADCK5, ZNF197, MYPOP, IPO4, SLC66A1, RAI1, MAP1S, PGS1, PLA2G4A, DECR2, NCAPG, TRMT2A, CROCC, NAB2, ANGEL2, SNX8, PER2, ULK2, FAM193A, QTMAN, PHRF1, PPP1R3F, CDS2, EME1, SMG9, SIX5, MEX3C, ACOT13, PEAR1, TUBGCP6, SPAG1, PIGZ, TRABD, MRI1, UBE2V2, DLL1, MCRS1, CWC22, REM1, SIRT7, KLHL36, URB1, MED15, U2SURP, MTARC2, MEX3D, ISY1, VPS18, FBRS, SPHK2, NFE2L1, FLRT1, GPR155, REPIN1, VAMP1, OSBP, LRFN3, INKA1, SCRIB, PALD1, SIX1, PRR3, ARL1, SNX7, CEP43, SLC35B2, FAM114A1, ZNF454, MRPS26, ARHGEF15, PPP1R26, FXR1, TTYH3, SMC4, TMEM250, KIDINS220, PKN1, CRTC2, TSLIG3C, PSIP1, ID1, HACL2, TIGD5, CACTIN, PALLD, BRMS1, ALDH3B1, FOCAD, CAVIN3, ADH5, SBNO2, FPGT, CENPF, ELL, TOLLIP, PPP1R21, STARD3, UBE2T, RAB11B, INSYN1, NEURL4, GGACT, CCDC188, ZC3H12A, ZRANB3, F8, PTGDR, MAP7D1, PTPN23, GLTPD2, UBL3, LRCH1, GPAT3, WIPF1, OSBPL11, CCDC15, CD58, COPB2, EVL, NIBAN2, AKAP13, DEDD2, EPN1, ZSCAN25, RICTOR, SRM, DAPK3, BORCS8, EPHB4, CDCA4, SF3A2, SKAP2, PUS10, CDC42EP1, NUBPL, TENM3, CSDE1, ZBTB7B, PLAAT3, FRMD8, TLR3, GPSM1, KIF26A, RBMX, NOP14, REXO1, FOSL2, AP5Z1, TM6SF1, PDE4DIP, VPS41, ZHX1, RPL28, FAM228B, ABCC10, PTPN12, CORO7, TMEM127, ZNF212, PRKD2, ZNF574, CABLES2, BCAM, DRC8, CLP1, TRMT61A, THADA, PCMTD1, FMO4, PIGX, EPS8, MGRN1, DOHH, SLC49A3, U2AF2, SH2D3C, IFTAP, TAF1C, NRARP, ABHD16A, PDXK, PLA2G4B, SLC75A1, SCAF1, RBM15B, HID1, EPS15, ROBO1, TRIQK, ARHGEF6, SPATA7, ANAPC2, GNL1, RHBDF1, LRRCC1, ITGA7, NXT1, PPL, ENPP2, GPR146, RRP9, AMIGO3, PKMYT1, WWP1, PPAN, ACTN4, STIM1, NOTCH1, NTN3, ATP5F1E, TSSC4, EEFSEC, ZNF576, ZNF771, PRICKLE3, ULK1, FJX1, NDUFB10, MT-ATP8, TSGA10, NAA80, RNH1, FBXL5, CCDC97, MRTO4, BCL6B, GAK, SURF6, BRAT1, MTHFD2, LRRN4CL, AFDN, SSH1, IFFO1, XPO1, CENPI, PLAGL1, CRKL, TRAF2, MBD5, CCDC137, DR1, PLS3, ROBO4, SH3RF1, BCL9L, NOSIP, SGCB, AMPD2, HADHA, PITPNM2, MARK4, DAAM1, SHB, IFT80, THSD1, LRCH4, UBE2S, EXO5, PLXND1, SEC62, FTL, B4GALT7, TRIR, TMEM109, GUSB, ARG2, MAP4K3, TSC22D4, EXOC4, ACP6, PHLDB1, KMT2B, UAP1L1, DGCR6L, ARMC8, DGAT1, DUSP10, NAA10, ADAM10, IRAK4, SLC38A9, WDR74, MAGT1, ERCC6L2, ATP5MJ, NUP37, FADD, ST6GALNAC4, PPP1R16A, LIN9, SNRNP70, IGFBP4, CAP2, ALDH9A1, COPG1, POMGNT2, VRK2, LRIF1, TP53I13, ZNF644, ZNF624, PBDC1, L3MBTL3, DDX49, BRI3, ZNF484, ST7L, PGAP6, ATP8B4, NXF1, TTC14, CD82, CENPB, USP40, PTGR2, GPC1, NEURL1B, CCDC106, PPP1R35, COMMD8, DNAJC15, CACNA1D, ODF2L, BOD1L1, WSCD1, CAB39, PEX11A, CAMSAP1, EME2, ASPSCR1, LUC7L3, ARRDC1, ATXN2L, POT1, DOCK6, CALU, UBE2E2, GSE1, RNF135, BCAR1, SP3, DTX2, CTF1, TRMT13, ELMOD2, FLYWCH1, RERG, GUF1, MYO1C, DNLZ, CBY1, RFTN2, CRLF3, MED22, CEP20, TNNT3, ANKRD13B, UPF3B, MTUS1, EFNA2, ZNF653, TRAF4, CRACR2B, MRM1, FOSB, ERC1, B3GALT4, RBM42, NSMCE4A, SRBD1, DCP1B, ICAM1, ZNF319, CRAMP1, RACGAP1, ZBTB7A, PHF23, AKAP7, SPSB3, IPO11, SLC6A8, CLDND1, TIA1, NCAPH2, UQCC3, SPRED1, ZNF276, PPIP5K2, RIOX1, WDR6, RPGRIP1L, SKIC3, RNF149, FAM241A, NAPEPLD, AVPR2, FBXL15, CLDN5, BTC, NRM, KIF23, TEX9, ZFTRAF1, LRFN1, PASK, LZTS2, WTIP, BTBD8, GIT1, RABAC1, SH3BP2, ZNF358, ARHGAP18, S100PBP, FCSK, GMEB2, PITPNM1, ZNF606, VARS1, CAMTA2, YBEY, TAOK3, DHX34, ARL8A, POGLUT3, CYGB, SLC18A2, AEBP2, ATP2C1, GCNT1, CUL9, KLHL27, FTO, IER3IP1, SREBF1, FNBP1L, PNKD, SPDYA, TRIM3, ADGRL2, NEK4, CHCHD1, FASTK, TBC1D19, EGFL7, FANCM, LRIG1, RRP12, IRF2BPL, CLASRP, CDC42, ITGB1, ACKR4, SYPL1, SESN1, LARP7, LRRC61, GFOD2, CHEK2, CNDP2, NUDT7, FMR1, GYG1, HLX, FOS, EMC1, SIRT1, RPUSD1, SMYD5, SGO2, SDHAF1, MEF2A, PXN, WRAP73, DHX38, ARMC6, ZNF787, RNASEL, RELA, ZNF18, ZNF598, DMRT2, PLXNB3, SLC39A13, FUBP1, CHCHD6, IER2, AASS, CRLS1, PAQR4, UPK3B, HSF1, GJA4, CLN8, SLC25A29, SCRN3, HIP1R, SLC68A1, MET, LZTS3, FAM161A, VPS13C, SERF2, BICRA, MECOM, MRPL57, RPLP2, LIMK2, UBALD2, EPS8L2, HAUS6, GADD45GIP1, MSH2, MLLT1, LCORL, SEPTIN10, TCF12, ZFC3H1, CTU1, SUGP2, ZMIZ2, MIS12, POLR1G, SLC25A22, PPP6R1, NOP2, CEP152, SRSF2, HOXB3, SRF, PELP1, SDSL, SLC35A5, SOX17, SLC1A5, OARD1, PLBD2, TBL3, POLR1C, MEOX2, MAP2K3, SMARCAD1, PCIF1, CDC14A, TPRN, IDUA, ICE1, THAP7, SIRAL2, HM13, ZNF268, TBC1D17, FUS, ZNF408, HEPH, RNF31, BMP6, LIMK1, PIGT, METTL22, SLC3A2, PCNX3, DOT1L, LRRK2, ENO3, DRAP1, PPP1R13B, GATA2, MPZL3, ERAP2, SKAP1, KYAT1, SYDE1, KCTD9, CFAP97, FNDC10, FAM174C, LMF1, SPPL2B, ZNF529, DDX51, CSNK1G2, PHF1, APPL2, ZFYVE21, PYCR3, TUBGCP3, BBS7, TLE5, HSPBAP1, SLC41A3, PRMT3, POLR2A, PKDCC, UNKL, ARID3A, S100A14, NELFB, TRPC1, PIGK, NDRG2, SP1, JUNB, FARP2, CYB5R3, GFUS, GLIS2, HPF1, WRNIP1, DARS1, NAA38, MSL2, LARGE1, NGFR, ZFP36, IER3, EHMT2, GPHN, ESAM, ZDHHC18, OVCA2, LYSMD2, NFKBIE, RHBDF2, IL17RA, SPECC1L, AP5B1, C2CD2L, POR, DDIT3, MAN1B1, LRPAP1, PRKAA1, ADGRL4, N4BP2L1, TUSC1, THAP4, ZDHHC8, NDST1, ZNF777, ITGA2B, ATG4B, MIDN, NBAS, GPD1L, ZNF205, NME3, CAPN15, SLC39A8, SSPN, NFKBID, ZNF568, ZNF584, METAP2, DDX56, GATD1, SF3B1, INSIG2, SCO2, ZMYND19, WDFY2, VSIG10L, WASHC1, SEPTIN7, PIDD1, BRF2, BCL7C, ADAMTS15, COG5, LARS1, FMNL2, SETD1B, PGLS, SELENOO, SLC24A5, CDK20, TTC28, BTBD9, NECTIN2, FKBP8, CHST7, HRAS, KDM6B, NSL1, ALMS1, TMEM204, DUSP7, ARMH3, ATP6AP1, MDFIC, HCFC1R1, NXPE4, SNAPC2, TSPAN12, ALG12, FANCE, LIN7C, WDR44, DYNLT3, DCTPP1, SPATA6L, NT5C, SIPA1, IER5L, POGK, RGMA, SMC2, DMWD, COXFA4L2, ZNF316, DDA1, E4F1, ARV1, HDAC10, PIEZO1, RALGAPA1, SASS6, MARCKS, RABEP2, VARS2, EGLN2, ASCC3, WDR4, ATP1A1, TRAPPC14, TCP11L1, HMGXB3, CEP70, SKA2, ZRANB2, SEC61A1, G6PC3, TNIP2, ZNF580, TRAPPC5, LRBA, SLC61A1, ASB6, CHCHD10, ACTB, HSPBP1, SOX13, ZNF219, BRD1, LTBR, NSRP1, CKAP5, NPDC1, CHPF2, ZSWIM4, FNBP1, STRN4, GTPBP3, AGAP3, IRS2, SLC3A1, CDC27, PPP1R10, MOSPD2, LPAR6, PPP1R3B, FAAP20, ABHD17A, NUPR2, ZNF10, TMEM167A, CHERP, EOGT, ZNF74, TFEB, FGFRL1, TRNAU1AP, TSSK2, YIPF4, HERC4, CASKIN2, VPS9D1, IFI27L2, LIN7B, UBALD1, MSH3, INTS7, MRPL52, SYT4, FAM78B, INTS1, MEF2B, TMEM117, CNOT3, PPRC1, RALGDS, CGNL1, FAM222B, PLEKHA4, CASZ1, LRRC8A, RBM14, IL17RC, IGHMBP2, BUB1B, SLC38A7, JMJD8, NDOR1, NUDT16L1, SERTAD1, EPB41L2, POLA1, ANO8, ISYNA1, ZNF628, PHYKPL, FBXW5, REXO4, CEBPD, TOMM6, ZFP64, DCAF15, CEP290, FAM110D, ETAA1, ZC3H11A, ORC2, TMLHE, IRAK1, ALG3, GULP1, ACOT8, TPRA1, FAM111B, PNISR, GNB1L, CD300LG, REEP4, HSD17B4, NOCT, ZNF575, ERF, TPGS1, SCAND1, MTERF1, PNKP, DGCR2, SH3BP5, CLTB, CASP8, IFFO2, SCARF1, NOL6, JAG2, HIC1, PPM1F, FAM89B, BANP, SSBP4, PALB2, KLC2, MTMR6, GRAMD1A, SYBU, GTF2H2, MFAP3, DUSP1, SCARF2, EIF4G3, EXOC1, MPG, RASGEF1A, ZXDC, RREB1, UPF2, EVA1B, ZNF629, ZDHHC12, CBX6, RUNDC1, RHBDD3, POMC, SCLT1, CTNNAL1, TPD52, TBX18, RABEP1, ALYREF, SYVN1, FAM43A, DNAAF5, FDX2, PI4K2B, TRIM35, SHARPIN, ALKBH4, NRAS, PDE1C, SNAPC4, TARBP1, APLN, SCAPER, SMCO4, BCLAF3, CAPN10, RRAS, VNN1, CCDC124, RAVER1, CHURC1, SYMPK, ERGIC1, CAPZA2, PSMG4, NINJ1, SLC25A24, SLC16A5, NCOR2, TAF1A, HDHD5, RESF1, FTH1, CCDC18, EDC4, DNAAF4, FAM234A, ACADL, IPO7, SDK1, TRIM8, DVL3, ARMCX3, PLXNA2, CLHC1, METRNL, POLI, ING1, EPHA2, AXIN1, MYBL2, LYL1, ARMC7, ZNF142, HSPB1, FIZ1, SH3GLB2, NUDT13, TTC27, TRIM24, FBRSL1, MPHOSPH9, YIF1B, BRD10, ATP13A2, NUMBL, LRRC24, CEP112, ITGA5, MYO1B, MRPL41, LRP3, TMEM160, GAMT, INTS8, CCDC30, SLC35F5, GALNT7, VEGFB, ATP5ME, ELF2, DENND3, TRAM2, HGS, ARPC1B, HMMR, NEK1, KLHDC1, LRRC14, ZNF746, SOX18, ZNF503, RFX7, FAM219A, ZNF513, MXD4, RNPEP, ZC3H3, CTTNBP2NL, RBM19, LINS1, TRMT44, CABIN1, USP36, RCE1, CSRNP1, ASMTL

Column: Table_1.XLSX-Sheet1-Table_S1_The_genes_in_15_modules
Caption: variation, from 85 genes in the royal-blue module to 1954 in the green module (**Supplementary Table S1**)  Click here for additional data file
Genes (982): ITCH, USO1, MAP3K20, CUL4B, TRIM52, ZMYM6, CEP170, GTF2A1, CTDSPL2, SEC24A, SPNS2, ARFGAP1, TACC2, RNF168, MED23, COX7A1, ATP11C, ANKRD12, SLC30A1, PLEKHH2, JADE1, AMDHD1, KMT2C, ADAMTS9, RAB8B, PLEKHG2, CDC14B, UBE2H, AKT3, HELZ, RELCH, MARCHF6, SMOC1, TFRC, PCNX1, UVSSA, ANKRD28, FBXW9, CLIC4, PIK3R1, ACAP2, ZFX, RBL1, SEPTIN2, ERBIN, ZCCHC14, ARFIP2, VPS4B, GATAD1, PKN2, SLC39A11, CGGBP1, PPP1R15B, ZFR, MRTFB, TENT4B, ELK3, ABCA9, NIN, MSX1, OSGEP, TMED10, WAPL, RPS6KA3, PPP4R3B, SENP1, PHIP, AHCTF1, GRK3, TMED1, GALNT1, EMP1, RAPH1, ZNF326, LPGAT1, FCHO2, AGER, CEP97, DIP2B, PCED1A, TTC33, FAM13B, ESCO1, COL27A1, ZFHX4, IRX5, NTRK2, BRWD3, MICALL2, NUP153, LGALS8, FBXO31, TRADD, EFR3A, TFAM, ACAD9, AGPS, CAVIN2, FLVCR1, RHOBTB3, FAHD2A, BAZ1A, ZNF12, TCERG1, OTUD4, UBR2, TJP1, ADRA2A, SMC6, P3H4, KITLG, REEP3, IDH2, CSNK1G1, LEMD3, GPX7, EZH2, ABCC9, FABP4, TOR1AIP1, DGKE, IGFBP7, SP2, TGFBR1, FYTTD1, KAT6A, IVNS1ABP, THOC2, DLG1, TMEM65, CDK17, ABL2, TMED5, RBMS1, ANXA7, CDC45, AMMECR1L, RBM12, ATAD2B, MOB2, PHF20, METTL25, FAM91A1, TMX3, RYBP, MDM2, RIOK1, EXOC6B, RELB, TBC1D9, CMTR2, EGFLAM, FBXL20, EAPP, NFKBIL1, SETX, IBTK, RIBC1, ZNF713, NR4A1, TBC1D2B, ACAD11, EGFR, UFL1, MYH10, PIK3CA, ZNF383, SMG1, USP32, LACC1, EHBP1, PGM2L1, FERMT2, AGMO, CBL, ATF7IP, WIPI1, KLHL9, CAT, SNX13, ATP10D, CDC40, WASHC4, YTHDC2, PEAK1, ATXN2, YIPF6, HEG1, SASH1, ZNF445, TENT5A, ATP2A2, PHTF2, PTEN, SEMA6B, ZNF605, JRKL, B4GALT2, ASAP2, SLC12A2, GLA, PLEKHG1, FABP5, ATE1, KIF3A, DYRK1A, VKORC1L1, PALM3, DELE1, PSMB10, CCHCR1, RANBP2, PRXL2B, TBL1XR1, EPG5, NECTIN3, PTK7, RO60, HERPUD2, FAR1, NCOA3, ADAM17, GPC6, HES2, HYPK, RAB11FIP2, VCAN, MFSD11, MVK, ROCK1, RIC1, GPCPD1, KATNAL1, AGT, ARHGAP29, HTATIP2, FRYL, ENTPD2, LYPLAL1, FER, ACVR2A, MRE11, BAZ2B, ELP1, AHR, SMU1, RASSF8, HAPLN3, ATXN7, CLIP1, NCEH1, UROS, MAML2, ARID4B, DDX17, MARF1, EXOC5, ZKSCAN8, PHLPP2, RBM15, EMSY, GABPA, BMPR2, GOLGA3, ALS2, ZNF572, CALD1, TASOR2, SLC39A10, RALGAPB, CRYBG3, GOLGA4, ITSN1, ODAD1, TMEM245, TMF1, TBC1D12, PAK2, GATAD2B, ATRX, DMXL2, MEF2C, ANKFY1, TOR1AIP2, PDPK1, MIGA1, ZNF436, SLC39A7, STT3B, EYA1, TNRC6B, PCM1, CCDC186, KIF21A, PODXL2, ZNF420, USP33, DDX3X, SEL1L, HIVEP2, ICE2, PDZD2, CFLAR, ZNF428, THAP5, RLF, BACH1, NIPAL3, BCL2L12, SLC1A3, HECTD1, G2E3, CHD9, ABCA1, PCGF5, CCN1, MPDZ, FCHSD2, GUCY1A1, PPP4R2, SNAI1, SYNJ1, SUCO, NCOA1, RBBP6, GOPC, CCDC183, ATF6, SEMA3C, ITPR2, SLC12A6, SMIM1, SLC5A2, FADS2, HECA, TNRC6A, RPH3AL, DIXDC1, PEX13, PDSS1, NEMP1, CHL1, DRAM2, TRPS1, ZNF322, SECISBP2L, ZBTB34, SLC44A1, ZDHHC17, TMEM106B, UBR1, ATRN, AK1, MCM2, KCTD15, IKZF5, PRG4, RCSD1, GPATCH2L, C1QTNF6, TRMT112, CPED1, CSGALNACT2, PRAP1, MED1, KLB, KDM5A, SLC40A1, ABCD2, DHRS12, DENND6A, APLP1, SESN3, TMEM168, PPFIBP1, RP2, GNAI1, BMPR1A, PRP4K, MAP7D3, NHERF1, RIMKLB, ACOX1, SLC25A46, PPP1R12A, PLRG1, ABI2, RND2, UGGT1, USP53, ZNF507, CDC42BPA, FKBPL, FOXO3, TMTC1, BCL2L14, SEC13, CD36, AKAP12, NID1, KMT5C, RNF38, WRN, AGGF1, CELF2, SUZ12, KLHDC10, DENND4C, CILK1, JMJD1C, FILIP1, ARID4A, PCYT1A, DCUN1D1, ROCK2, WDR47, ABCB10, ZBTB21, DNTTIP2, HEATR5A, ERCC6, XIAP, SREBF2, HIPK1, PDE3B, EBF1, CRYL1, VCPIP1, CCNT1, SCYL2, ZBTB43, LRP6, RGL1, WWC2, GTF3C4, PTPRG, PKIG, ANKRD17, CAPN6, SLBP, FNDC3B, SCAF11, FAM131A, MIB1, NRP1, DMXL1, C1QTNF5, LBR, GHR, ATG2B, NPHP3, NAV3, ZNF292, CRACD, PHC3, ZBTB44, SLC2A13, MTDH, RSBN1, PAFAH1B1, LAMB3, SPPL2A, OSBPL8, SSR4, EML4, SCAMP1, LRCH3, SSH2, BLOC1S6, SHPRH, HAX1, RCAN3, PRDM10, NKIRAS1, CD164, UBXN2A, EPM2AIP1, BTAF1, NR2C2, PLPP5, MLLT10, APPL1, ANP32E, MFN1, SNX27, ZYG11B, PLCD4, DCLRE1A, RNF141, RDX, ZNF518A, SEC23IP, SERPINH1, MAST4, MAP4, SMURF2, TRPM4, PIAS1, ZC3HAV1, PRR14L, ZMYM4, DOK6, RLIM, TCF4, GNAS, WNT5A, PTPN13, RSAD1, FAM168A, PREX2, PTPN14, NEDD4, SAR1B, TMEM87B, SCLY, NR3C1, PTGER3, MOB1A, PUM2, GIPC2, SLC9A5, CLN5, PRKCI, SENP5, PPP3CA, TRIM23, YAP1, P4HB, HYCC1, TXLNG, ADTRP, TAB2, CD99, OXR1, MAP1B, AKAP11, MTF1, MED13, CACNA1G, PTBP3, GOLGB1, PRRC2C, RAD9A, CCND2, PRKD3, ITGAV, SLC7A5, NR1D2, MAVS, ANO6, TARBP2, STAM2, DPY19L1, CARF, HYI, SLC6A9, APRT, MTPN, FNDC3A, COL16A1, ABCA5, JAK2, NCOA7, ITPRIPL2, NEK9, HFE, PITPNC1, CREBL2, GOLT1B, DOCK4, KDM7A, CYB5R1, BLTP3B, LAMA4, ASIP, MTMR12, KPNA4, TNKS, PRKCE, ZBTB38, FSCN1, KIF2A, BCLAF1, INSR, MPHOSPH8, UBR5, CACUL1, MRPL23, MTR, KIN, RBM26, TEAD1, ATP6V0E2, TEN1, AKAP9, CDR2, ACSL3, SLF2, CPD, SNRK, TOGARAM1, BMI1, SPIRE1, PHGDH, ANKRD65, GNAQ, SMOC2, HPS5, DUS3L, FNIP2, KMT2A, TNKS2, SYCE2, SPAG9, NUCKS1, CERT1, CREBRF, KLF7, CCER2, GUCD1, SPNS1, ZMYM1, PI15, DPP8, SGK3, UBE4A, PMM1, NDC1, ZBTB6, ABHD13, ARHGAP31, N4BP2L2, MARVELD2, IFITM5, TUT4, PATJ, ABLIM1, TMTC3, TBCEL, PHACTR2, DPYD, APBB2, GNA13, PLK1, WWTR1, ZDHHC20, TBC1D23, USP6NL, NHSL2, ROGDI, LCOR, KREMEN1, SLC2A10, MYO9A, ABCA10, VPS54, TASOR, UACA, BTBD7, KDM8, CNIH1, CDK12, ATP13A3, WASHC5, CNTNAP3, SOCS5, GNE, ARFGEF1, CLCC1, DCUN1D4, CLTC, KCTD12, HIPK3, PDS5A, HLTF, PJA2, USP9X, MFHAS1, NKAP, TIPARP, PDLIM5, TGFB2, MAGI1, CHRDL1, USP25, MYO6, MITF, ZNF557, CNIH4, CENPO, SHROOM4, CEP350, EFCAB14, SULF1, PDZD8, CIAO3, KIF13B, ZNF24, COPZ2, HIF1A, CAMKK2, SMC5, NCKAP1, IFT88, ANKRD44, PTPRB, DNAAF9, MBNL2, ADAP2, RNASEH2C, CHD1, LRIG2, RAB4A, SLK, GDAP1, ZCCHC9, SNTB2, CCP110, FKBP5, BRWD1, ANKRD50, ZNF677, NRIP1, NOVA1, NUP50, MORC3, PDE5A, ANKEF1, MCC, KIF27, ENTPD4, PAN3, LYST, HSPA12A, BBX, DHRS1, SETD7, PIK3R6, LIFR, RBM27, ZKSCAN4, SREK1, LRRC8B, TWIST2, PIK3CG, NUP160, DENND4A, ABCD4, OGFRL1, IRAK3, QKI, IDS, MAP3K1, HLF, NUDCD1, NPRL3, RBPJ, RASGRF2, FAM13A, NKTR, CPNE3, TBC1D5, LATS1, TOM1, TUT7, SNX30, HOXC9, BNIP2, CCPG1, OXSR1, NCOA2, MYO5A, MRGPRF, SFMBT2, FAM76B, PGM2, PKIA, MAL2, ATL3, PPIG, DNAJC25, PFKM, MAN2C1, RAB23, ADD3, CHID1, FBXO24, MAB21L1, PHLDB2, MTREX, LIMCH1, XRN1, ENTPD7, CD47, SON, ADAMTS1, CAV1, PALS1, ADRA1A, UBE3A, PACRGL, ATF2, RNPC3, ARHGEF12, P2RX7, ZNF451, MAPK9, ZBTB1, CCNF, TMCC1, NOTCH2, SOAT1, LAMC1, CPEB3, GMPPA, PAPOLG, PDS5B, PPP2R5E, NEK7, ANGPTL5, CBLB, ZNF805, NFIA, MIB2, ATP2B4, FN1, PLXNB1, CAMSAP2, CDKN1A, EIF4G2, ATP11A, G3BP2, CDC50A, HSPA13, TSSK3, RC3H2, RNF208, ARHGAP28, MBTD1, YES1, STRN3, TMEM184B, CEP162, DDX46, SBF2, RAB3GAP2, MED13L, PUS1, STARD8, SLC7A10, ARHGAP5, ITSN2, TET2, AMER1, ZNF793, NUDT21, SCRN2, SRPK2, ARHGAP27, CNST, LOX, N4BP1, MOSPD3, ARPP19, PRKAR2B, GCC2, CNOT6, LOXL2, NPAT, PIKFYVE, KIFC1, DDX11, MGA, GNG2, NAIF1, MAN2A1, MSTO1, KDM1B, PCYOX1, ZFHX3, KPNA3, IREB2, PROSER3, ZNF638, CD200, SLC6A4, DCBLD2, NAA16, DICER1, CDK19, PABPC4L, ZEB2, ZBTB11, ARHGAP26, GTF3C3, UGCG, THUMPD1, LONRF3, NF1, GOLIM4, BRAF, ETS1, ARID2, SMIM14, NFAT5, ALDH1A3, IQGAP1, MMP28, UTRN, SYNE3, TRPM7, CD2AP, KLC4, LIN54, USPL1, IL13RA1, SLC4A4, TAB3, TMOD2, ITGA10, PRKG1, SFT2D2, CLASP2, CUEDC1, HNRNPLL, MED14, SEPTIN11, IRX2, PBRM1, MAN1A2, CCNT2, IL6ST, ZNF25, P3H1, TTC17, FEM1B, DLC1, FAM135A, SMCHD1, RRAS2, STAG2, IPO8, PDE3A, TMEM145, MBNL1, JAK1, MAP2, TMX4, UBXN7, HADHB, PTPN11, ACO1, IFRD1, P4HTM, DDR2, FOXF1, TMEM33, EEA1, USP24, PAGR1, SHOC2, ZNF618, TMEM175, STYX, ZFYVE16, KLF9, SPOPL, TRAK2, PREPL, MIER2, ASXL2, ZBTB10, WDFY3, TAF2, SOS2, SRSF11, TUBA1C, BROX, KAT2B, GFPT1, FBXO30, AMOTL1

Column: Table_1.XLSX-Sheet1-Unnamed_1
Caption: variation, from 85 genes in the royal-blue module to 1954 in the green module (**Supplementary Table S1**)  Click here for additional data file
Genes (132): AEBP2, SMG9, TRNAU1AP, THADA, SGCB, MSL2, MEX3C, ARHGEF6, SP1, ZNF484, GALNT7, FAM228B, MDFIC, EPS8, CCDC18, SLC3A1, MARCKS, EMC1, S100PBP, ZNF529, GUSB, FANCE, PDE4DIP, FAM78B, SCAPER, FNBP1L, HDHD5, CTTNBP2NL, TIA1, WIPF1, TRPC1, DUSP19, ZNF568, CFAP97, CD58, ROBO1, LUC7L3, LRRC14, NEK4, PON2, FASTK, LCORL, WDR4, UPF3B, SIX1, IRAK1, INSIG2, EFNA2, SMYD5, SLC35A5, TBX18, PDGFD, TRIQK, SRBD1, ASPSCR1, MEOX2, INTS1, POLA1, SNAPC2, ZNF606, DDX51, ITGB1, PEX11A, TEAD3, LIN7C, CEP20, RBM19, FASTKD4, COPG1, ULK2, SKAP1, GPD1L, LYSMD2, SLC3A2, TRIM35, ERCC6L2, WDFY2, CAPN10, NBAS, SPRED1, PDE1C, SPATA6L, ATP1A1, RALGAPA1, KIDINS220, NSRP1, PLAAT3, CLHC1, STAG1, ZNF454, RRP12, SSPN, TCF12, SEC62, MFAP3, ZFC3H1, SLC6A8, ZRANB2, POGK, VARS1, SDSL, FMNL2, FAM241A, TNNT3, ADAM10, HOXB3, IQGAP2, RPUSD1, ZC3H11A, RRP9, CDC14A, NFE2L1, B4GALT7, MAP4K3, ZRANB3, REEP4, LRRK2, RBMX, GCNT1, WDR74, PSIP1, SKAP2, TSPAN12, ALYREF, CD300LG, ST7L, PPP1R21, TCP11L1, SEC61A1, MRTO4, EPB41L2, LINS1

Column: Table_1.XLSX-Sheet1-Unnamed_2
Caption: variation, from 85 genes in the royal-blue module to 1954 in the green module (**Supplementary Table S1**)  Click here for additional data file
Genes (300): DENND1C, CD37, EDEM1, FKBP15, FABP7, MYBPHL, MRPS6, ARHGAP30, PLD4, C1QC, PTPRM, DOCK2, SH3TC2, C1QA, ASPHD2, IGFLR1, FAR2, TAOK2, UNC93B1, TAGAP, CX3CR1, SASH3, SAMSN1, SAMHD1, PALMD, DAB2, PEPD, IL2RG, TSPAN7, COTL1, ADCY7, CD48, CDH5, CCDC68, WNT11, CD3E, SPI1, GSDMD, LAT2, CTSZ, TYRO3, CAPG, NKG7, SYK, ABLIM3, CD53, GIMAP7, LIPA, PYCARD, ZPBP2, CCDC88B, TOM1L1, FRMD4B, FAM78A, PTAFR, FERMT3, TMEM38A, TMIGD3, GM2A, SLC15A3, MRC1, PIK3AP1, RENBP, VAT1L, MPP1, PALM2AKAP2, LTC4S, CPM, SGSH, CTSH, ACSL6, TIPE1, ADGRE5, TCIM, MYO1G, INKA2, PTPRC, IGSF3, NOS1AP, AMPD3, FOLR2, TLR2, GRHL1, NLRP3, TMEM86A, NRROS, SEPTIN4, SMIM10, FAM149A, APOBEC3H, PLD3, EFNB2, UBD, FMNL1, LAPTM5, CD84, SNTB1, CORO2A, NET1, SEMA4A, NOD1, CD52, CTSC, DPF1, GNS, CFP, LCP1, TESPA1, MRPL48, COL15A1, GDA, TNFRSF1B, SERPINB6, SLC6A6, STK4, INPP5D, CMTM7, MYL6, ARHGAP9, SPN, KCNQ4, C2, IL16, RASGRP4, SEMA6D, AOC1, TPSB2, CCR1, CPA3, TH, PSRC1, PTK2B, WDFY4, GIMAP4, GPR183, NREP, PODXL, LY96, ITGB2, LZTS1, ARHGAP25, CHI3L1, TUSC3, RARRES1, CD68, NFE2L3, TCF15, SH3BP1, RPS6KA1, SHTN1, DPEP2, GMIP, ARHGAP12, RNASE6, APOL3, CTSS, IRF5, AKNA, ADAMTSL3, FCGR3A, CD24, CD200R1L, DOK2, C5AR1, ASS1, CSF1R, MAP3K8, FCER1G, RNASET2, LCP2, IFI30, KIF21B, KCNK5, GNPDA1, ACP5, HEYL, ITGAM, AOX1, MILR1, PSAP, CD55, GSC, LYRM2, ARHGAP4, PTPRE, VNN2, SYNM, HCLS1, EMID1, AMY2B, IRAG2, VAV1, PTPN6, BTK, FAM89A, FGR, F13A1, HOXC10, CADM1, CORO1A, A2M, ARHGDIB, LYZ, SPIN2B, CD44, RAC2, CCDC85A, ZAP70, NCKAP1L, WAS, RGS5, F5, HK3, APBB1IP, ALOX5, TRPV2, CYTH4, FAM170B, KCNA3, CBFB, CMTM4, TYROBP, PKIB, CD209, STK26, GMFG, ARHGAP45, LGMN, CD74, SLC37A2, IL21R, ANXA8L1, MS4A7, EFHD2, JCAD, PREX1, MSR1, MTSS1, CFD, MAFB, KCP, U2AF1L4, C1RL, SLC7A7, SRGN, MYCT1, KCNJ8, UNC119, FCGR2B, HCN2, MAN2B1, CD244, CYB561A3, NRP2, MYOF, SELPLG, NCF2, HMOX1, CRHR2, GIMAP8, ITGAL, PTP4A3, CTNS, LRRK1, COA8, CFB, CYBB, CD163, HNMT, PIP4K2A, ARRB2, CNTRL, AKR1C4, LCK, CLEC4D, GRN, CR2, GLIPR1, C1S, HACD4, COQ10A, SLC31A2, LY86, SLAMF7, KHK, LGALS3, PRKCD, RBPMS2, CD14, GAPT, CCR4, HPRT1, CD247, PSTPIP1, RGMB, C3AR1, APLNR, THEMIS2, C1QB, SPP1

Column: Table_1.XLSX-Sheet1-Unnamed_3
Caption: variation, from 85 genes in the royal-blue module to 1954 in the green module (**Supplementary Table S1**)  Click here for additional data file
Genes (287): LY6G5B, HEXA, TBX15, RBFOX3, ZNF395, SAP30BP, MSS51, B4GALT1, PNPLA7, RAB7B, FKBP14, SNX3, CTSF, GLE1, RELL2, SUV39H1, TATDN3, SLC29A3, EWSR1, SH3TC1, HAUS5, CEP19, NPHP1, DCAF4, TOR3A, IGFBP3, ZNF184, VPS33B, CAMK2G, DYNLL2, NADSYN1, CCDC62, ZNF687, ZNF419, LDB1, POLG2, AMHR2, PAQR6, UTP20, MCU, YPEL3, EPRS1, GINS1, MKKS, GSPT1, PPID, TEP1, VPS16, ZFYVE26, UBE2N, DROSHA, ZFYVE1, STK11IP, ZSWIM7, ATG2A, PTBP1, GNPNAT1, SFPQ, ANKRD40, TCHP, KIF3C, CRY2, NAA15, CCDC134, APBB3, ACTR1B, TMEM260, PRPF4, RIC8B, BEAN1, CCDC50, APIP, SYNCRIP, PHAX, PLPP6, ZNF740, RBM33, IKBKB, TCF25, POLL, HSPH1, CDH3, NRDE2, HPS4, TSR1, PURG, ARHGAP6, B3GALNT2, EIF3J, MYH3, AMD1, SZT2, NR1D1, CSE1L, RRP1B, TP53BP2, CCDC47, TMEM42, CHORDC1, POLR3B, FRS3, CBX7, RNF220, PECAM1, SNTA1, GTF2I, GDAP2, XAB2, PPDPF, FBXO36, USP14, GNL3, MAPDA, OSBPL2, FBXO6, PIP5K1C, PACS1, CCDC150, REEP2, YJU2B, KDR, MAP6D1, PANK1, PCMT1, EIF5B, CAPN11, EML3, SSH3, PAXIP1, GAPDHS, EIF2S1, NEU1, YPEL1, BUD13, FAM107A, TEF, AKAP8, MAU2, POMT1, MDN1, ENC1, HDAC11, GTF2H3, SLC25A19, BIN3, FBXO4, MLH1, DBP, SUPT5H, KAT5, ABTB1, INO80B, NLGN3, TPGS2, TBC1D8, ZMAT2, APBB1, ZFYVE9, APH1A, DFFA, NPHP4, THUMPD2, CHRAC1, SUMO3, CFAP119, STBD1, TICRR, B4GALT5, ZNF362, DEPDC5, ATL2, PEX2, SRPK1, COPG2, ZBTB14, MCOLN1, NAB1, CIRBP, H1-10, PCK1, ARF4, TANGO6, ZNF839, CUL7, CCDC6, CDC26, DXO, MCF2L, MARCHF8, JMJD6, CATSPERD, HOMEZ, PLB1, DVL2, HEXIM1, RBM23, G3BP1, PIK3R3, RRP15, PDE2A, SEC24D, MAGEF1, DHX37, GTPBP2, PCID2, PRRT4, ZNF341, LRRC41, ATF6B, ZNF19, ABHD4, TTLL4, SRA1, HSPA1A, RPF2, ZNF346, ARSH, UBC, RTL6, KLHL22, DDX10, UPRT, CEP83, PER1, HSPA4, ALG1, NT5C2, ZBTB5, CTU2, GHDC, SRSF5, ERG, HMGB2, ASAP1, ATG13, PDIA5, STIP1, ENTPD5, ZNF304, SLC5A6, NUTF2, RHBDD2, PIGO, SEMA4F, EXOSC10, NOL9, CISD2, ZACN, NIPSNAP3A, ACADVL, EXD3, TMCO1, CLCN7, TP53, ELMO2, DCLRE1B, ERBB2, IL10RB, RNF144A, UBE2L6, HSPA8, RAPGEF4, CCDC57, PMF1, EIF4E, MCM3, DNAJB9, PMS1, H2AJ, BTBD2, GLDC, ORC5, ABL1, HEATR3, IQCK, HSP90AA1, HPS1, ZNF608, YME1L1, EXOSC8, RBPMS, MCL1, NR1H2, KDELR1, CHAF1B, CRY1, PIGV
